Gene lists read by software from the paper's tables and supplementary files (Rummagene). Names were converted to human gene symbols, whatever the organism studied; row order is not kept.

Genes (15): CIDEC, PPARG, GAPDH, BAX, BCL2, GPX1, PPARA, UCP2, SDHA, HPRT1, CAV1, PLIN2, FOXO1, ACTB, CPT1A
Column: JCMM-23-2890-s001.docx-1-Primers_for_Human_Genes
Caption: (Pathology Unit, Montreal General Hospital, Montreal, Quebec, Canada). Donor information is summarized in Table **S1**  Click here for additional data file

Paper: PMC6433726
